Gene lists read by software from the paper's tables and supplementary files (Rummagene). Names were converted to human gene symbols, whatever the organism studied; row order is not kept.

Genes (8): CA8, ESR1, GFRA1, GREB1, MYB, NPY1R, RBM24, SERPINA3
Column: 42003_2023_Article_5065.pdf-4-Target_gene

Genes (10): ANKRD11, CA8, ESR1, GFRA1, GREB1, HDAC3, MYB, NPY1R, RBM24, SERPINA3
Column: 42003_2023_Article_5065.pdf-4-Gene_official_symbol

Paper: PMC10326080
